Paper: PMC13525491 (part 3 of 5)
Source: Rummagene, which extracts columns of genes from supplementary tables. Genes are given as human symbols even where the study used another organism, and not in the table's order.

Column: FSB2-40-e72246-s001.xlsx-Cell-specific_phosphoprotein-Unnamed_1
Genes (2108): BYSL, ALDOA, LSM14A, PAXBP1, TFG, HCFC1, CBX4, DDB2, EMSY, SRSF6, PHACTR2, IGF2BP3, EPB41L3, HID1, EAF1, SCAF8, ANAPC1, MIDEAS, DGCR8, RAB3IP, CGB3, AAGAB, SLC11A2, SYNRG, GTF2F2, RICTOR, TMF1, SYMPK, DPF2, CRYBG3, RAF1, H4C16, G3BP1, GIT1, CD276, MRE11, HNRNPA2B1, SLC19A3, PSRC1, TERF1, PLPP6, TMEM115, XRN2, IVNS1ABP, KIDINS220, WDCP, PACSIN3, PTDSS2, NHSL1, DDX46, ARHGEF12, KANK1, EFR3A, ELF4, NUCKS1, SEC31A, NGDN, TANK, CCDC86, ARHGEF35, NFKB1, ASAP3, LARP7, ERCC6L, GGA3, FIGNL2, C2CD5, PBXIP1, SLC7A8, SLC38A3, SAFB, PAWR, ERCC6, DHX29, PPM1H, RPL18A, CWF19L2, NSUN5, RSL1D1, KPNA6, ITSN2, SH3BP1, FOSL1, PML, ANLN, CD46, ERC1, PRKAA1, MTSS2, RMDN3, TTC7A, RSRC2, IGF2BP1, PHF3, ARHGAP17, PHLDB1, NHSL3, PPM1J, DLG1, SACK1G, TIMELESS, KIAA1143, RPL31, PTDSS1, CHAMP1, PACS1, RBM26, SRRM1, SET, SEMA3F, PPP1R12A, CLN3, ZBTB7A, SPIN1, PEAK1, DYNC1LI2, XRCC1, OSBPL6, SGK3, VIRMA, LATS1, ZMYND8, SCRIB, MAP2K2, PCNP, MTDH, TCF7L2, IGF2BP2, ARHGAP1, EPB41, DSC2, CEP170, POLA1, WDR33, NSUN2, TRAFD1, PTPN14, UBAP2L, ARID4A, NBPF20, SIRT1, TRAPPC14, HIRIP3, IQGAP1, RIOK2, YJU2B, TMX1, DBNL, ACIN1, MED19, GRIP1, ENSA, RPAP3, IARS1, ZNHIT3, AIF1L, ATG9A, KIAA1191, NSFL1C, PLEKHA5, NELFB, H4C14, ZNF280C, PLEKHA7, ZFYVE16, MICAL3, SEC62, MAP3K1, CLIP1, PDAP1, DNAJC5, ACSL4, UIMC1, TSC22D4, EIF4H, PIEZO1, BCL2L2-PABPN1, PPP1R11, ENAH, ACTR8, AFAP1L2, CCKBR, RBM12B, KIF13B, CSPP1, STAU1, SAMHD1, YTHDC1, TDRP, LBR, LARP4, TNFRSF21, ATF7IP, ARPP19, ZZEF1, TRIM3, EIF5, SRSF4, ESYT1, GPATCH8, BRAF, MYH9, ANKLE2, NHSL2, PRDM2, RBM6, DDX18, RBM17, CTTN, NIFK, SRSF9, ALG3, SHROOM1, GRK2, ZNF316, DOCK4, ZFP91, CAMK2D, CLNS1A, ESYT2, SNIP1, MARK3, HSF1, SAMD1, SDCCAG8, NCKAP5L, NLRP2, POM121, THUMPD1, SON, TRIP10, GPCPD1, PCF11, RPS25, PLIN3, ZC3H15, CCNL2, RILPL1, NRDC, ADAM9, CEP131, SMARCA1, CEP76, SMIM13, PLEKHF2, RBMX2, PDZD2, HGSNAT, MORC2, WASL, RGPD4, MIIP, H4C2, RIC8A, SMTN, GNAS, CBX1, LDB1, ARHGAP35, RAD54L2, EPPK1, UTP20, WDR7, RPL3, KPNA2, WDR44, MACROH2A1, PBRM1, EHMT2, SF1, GRHL1, FOXL2, PTPN3, BZW2, METTL1, SLX4, MAP7D1, CDK13, RPL30, EHBP1, RB1, TACC1, C1orf35, WASHC2A, SYNPO, NFIL3, LRRFIP1, MARF1, VAMP4, ATXN2L, EFS, SAC3D1, SZRD1, ZFYVE26, FOXO4, AFF4, UBE2E3, HACD3, RAD18, HUWE1, XAGE2, CDK12, CCNY, MAP3K20, CDC42EP1, RAPGEF2, ATP13A1, SHANK2, MARK2, PIAS1, UFD1, RAI14, C1orf52, EDC4, DHX8, CAP2, TMEM201, MAP1S, CCNYL1, PPIP5K1, ITSN1, MTMR4, SMG6, F2RL1, EIF4G2, SIN3A, PKP4, GBF1, GSE1, SAMD4A, EMC8, PEBP1, TOM1, ISCU, NEURL1, PI4K2A, KHDRBS1, RBM4, SPICE1, SKA3, FAM110B, NUP214, FTSJ1, ESS2, MAP7D2, TMSB4X, ACSS2, TICRR, OIP5, MLLT1, WWC1, PIMREG, LARP1, IRS2, ERVW-1, DDX10, SPTAN1, GRB7, FTSJ3, BASP1, ARHGAP21, MISP, MEF2D, MAK16, FLII, LSR, PAK2, PKP3, SACK1H, NME1, AMFR, PALM, SKP2, HNRNPA1, FGA, SNAP23, C9orf40, GAPVD1, SF3B1, DICER1, UNG, MAP3K8, MYBBP1A, KIF15, KNOP1, TMEM40, MAPK4, PNISR, ZNF22, SRP72, OBI1, MYO9B, CWC22, CBX8, NHERF1, MTUS1, DEK, MDN1, SMARCC1, ANKS1A, ROCK1, CXorf49B, PYGO2, STAU2, HNRNPL, USP1, RBM15, MATR3, TOP2A, DMXL1, SH2D4A, SIPA1L1, PI4KA, ARRB1, SLC12A2, FTH1, MDH1, JCAD, OCLN, LIN9, C9orf78, GIPC1, KRT17, RBMX, BIRC6, EHD2, POLR2A, GAB1, HMGCR, FANCI, UBE2J1, GSS, AXIN1, STARD10, CLINT1, RAB11B, PUM2, ASAP2, FAM53C, STK3, ARHGEF10, SFPQ, CEP170B, EZHIP, TPRN, PNKP, EFHD2, ELL, YBX1, PCBP1, H4C8, ADGRE5, PPIL4, H1-5, HNRNPF, PAGR1, ZNF185, NOPCHAP1, ZNF768, C6orf132, KANK2, TNFAIP3, DAB2IP, PPP4R3A, NMT1, AHDC1, ZNF830, FAM219A, AKAP8, NR2C1, ZNF326, GULP1, CIZ1, CHFR, ABL1, SYNE2, PCGF6, NUP88, ARK2N, IRS1, EIF2AK4, TP53I11, SDK2, CC2D1A, TAOK1, HECW2, CLMN, ARHGAP29, COBLL1, HTT, VPS4B, GTF2I, FAM110A, PFKP, PHIP, SMAP1, COBL, MARCKS, PUS7, CASP2, H3-4, FXR2, PCDH1, LIG3, M6PR, TFIP11, FAM193A, LMNA, ERMP1, JPH2, DNTTIP1, HSPH1, SMARCA5, USP15, H1-0, PDS5B, STK10, SLC44A2, SNX5, YTHDC2, SRCAP, ENTREP1, LIN28B, MCM3, TCF3, NFXL1, ARFIP1, RANBP3, PAPOLA, RAD23A, ARAF, PRMT2IP, NISCH, SH3PXD2B, EBAG9, ABR, NCOR2, PNPLA6, AATF, DENND1A, PDPK1, PPL, SLC43A2, PAGE4, HNRNPU, SPECC1, WAPL, INPPL1, NAA30, RACGAP1, BCL7C, SEC61B, CCDC9, POLR1F, PRP4K, RETREG2, KLC4, GLI3, TNS1, DHX57, JUND, HLCS, SSRP1, PRPF40A, HSP90AA1, APOBR, OGFR, DAP, DNAJC1, H4C12, TASOR2, ERRFI1, STRN3, KIF4A, CHD4, TOR1AIP1, EIF2S2, STT3B, WNK1, PHLDB2, KDM5C, EGFR, MIA2, SPTY2D1, CGB8, GPKOW, NOP56, PCYT1A, SRPK1, N4BP1, PLEC, ILF3, ATL2, KIF1B, NCBP1, HNRNPD, CSTF3, FAM91A1, USO1, RBM33, ZC3H8, U2SURP, FCHO2, AKAP1, SLC7A4, RFFL, AFF1, WRAP53, UNC13B, CLASP1, DONSON, DCAF5, GATAD2B, ZMYM4, DBR1, DTX3L, YAP1, CSTF2, ARID1A, DTX2, ITPRID2, LUC7L3, PIKFYVE, SSR3, THOC2, PELP1, BRI3BP, LIG1, BAG6, MTA3, CDC42EP2, RFC1, SMG7, RASGRF2, PALM3, SYNJ1, ZNF777, MPHOSPH8, CAMSAP1, CPNE1, TBC1D14, DNM1L, LMO7, PPFIA1, WDR43, DOT1L, PDXDC1, MZT2B, TNK1, NDC1, TTF2, EPS15, ENTR1, PCBP2, STRIP2, CRYBG2, CHMP1A, SIRT2, DENND2B, NPLOC4, TMEM131, SH3PXD2A, CHAF1B, GOLGA5, HASPIN, HELZ, NBEAL2, FKBP15, RABEP1, G3BP2, MASTL, RRBP1, FARP1, KRT18, NAF1, WWC2, SMAP2, KIF11, CKAP5, KAT7, PPP1CB, MTMR3, EIF2B1, PARD3, ZCCHC8, MEX3C, CDK9, CLASRP, PDLIM7, DYNC1LI1, OSBP, HMGA1, CHEK2, SRRM2, ZFC3H1, TMEM184B, USP24, LRRFIP2, RPS6KA4, TBC1D4, TLE4, TJP3, HNRNPK, GOLGB1, SCLY, DLGAP4, PRPF38A, ARHGAP45, KIAA1671, OSBPL10, AIFM1, UBE2O, MTA1, TP53BP1, ACBD4, RABGEF1, TNS3, HMOX1, MVP, RNF4, CAMLG, R3HDM2, PTPRA, PTPN13, DDX3X, KCTD3, OSBPL3, JMJD1C, DCP1B, WIPF2, AKTIP, KMT2A, FRMD4A, INTS1, SH3D19, MAP7D3, HNRNPC, SART1, DUS2, KAT6A, LAS1L, HNRNPH1, PTBP1, DYRK1A, RPLP2, GSK3B, ANO6, PRKAR2A, ADAM19, SPATS2L, WDR70, MAP3K4, EIF2A, BAG2, NAB2, TRIM11, NUP107, SLC9A1, VDAC2, PTK2B, UCKL1, SCAPER, DDX42, LYN, ARHGAP27, RBM27, MYCBP2, PPP1R18, DVL3, NUP42, SLC39A7, HDAC1, EAPP, STRN4, VDAC1, EPB41L1, TJP1, FOXJ2, KDM5A, RPS6KB2, PTPN1, SMARCC2, SNX17, PPIG, RALGAPA2, WFS1, NCAPH, STX18, BCR, SLC38A1, PRRC2B, JADE3, NELFE, NUP133, FHOD1, LMBRD1, CLASP2, CDK11B, NOSIP, EIF4G3, ING5, PHC3, MCM3AP, GLYR1, PAXX, ATAD2, NOP58, NEDD4L, SRF, SH3KBP1, WIZ, HMGXB4, ADCY6, CERT1, PRKAB2, POLR3E, RAB8A, CEP135, TLE5, PDLIM5, DDX41, EP400, PRR5, ZYX, TEX2, H4C1, CDK18, MAP4, EEF1G, PPP1R37, NSRP1, PAK1, SLC20A2, SNX2, CDCA5, TWF1, SUPT16H, INF2, MACF1, CCDC97, CDC42BPG, R3HDM1, SHARPIN, PRRC2A, CDK2, OTUD7B, MPHOSPH10, RABL6, UTP18, DCP2, FBL, TBC1D10B, MVD, PDLIM4, TMEM214, RPTOR, KRT23, TACC2, PARG, PPP6R1, INCENP, LGALSL, MAP3K7, PPP2R3A, TLK1, EVL, TNIK, H4C5, GPN1, STIM1, SNX25, AKAP11, MRTFA, ARCN1, ANKIB1, KDM2A, KDM1B, PIK3C2A, RECQL5, HNRNPA3, AKAP13, SEPTIN2, TOE1, OXSR1, CTPS1, UBE2E1, CXorf38, MNMIP1, BRAP, SNRNP27, CHD7, C19orf47, USP34, PLEKHO2, ILRUN, ATAD1, ICE1, BCL9, EIF2B4, FNBP1, NKTR, SNTB2, TUBA1C, NCOA6, PPP1R14A, SREBF2, NEK9, NAA38, DSG2, DIDO1, LATS2, TOP2B, ZNRF2, OTUD3, TMEM237, UBXN7, ERBB2, NUP153, CDS2, STARD9, CELF1, DNAJC9, PRRC2C, GCC2, PDCD11, AP3B1, RUBCN, STAT3, SGTB, CTDP1, DKC1, BRD8, MTA2, AMMECR1, AEBP2, COIL, RCC1, REEP1, SBNO1, ADAR, LMOD1, ABCF1, PEA15, TAF3, PATJ, ANP32A, AJUBA, KIAA1217, EPRS1, GPI, NUMA1, KDM3B, RBMXL1, NAV2, ATP13A3, CDKN3, FRMD6, CTTNBP2NL, PATL1, SH3BP5L, GRAMD2B, PRR5-ARHGAP8, PHACTR4, ZDHHC18, WDR20, MAPK3, RALGPS2, EPN1, BRD4, TTC7B, PAK6, TFPT, FAM174C, PKM, FYB1, STX12, KLF3, GNL1, CLCC1, H4C6, GATAD2A, ZNF148, WWOX, IQGAP3, NFATC2, FIP1L1, NAP1L4, LEO1, CRACD, MSANTD3, AFAP1, CAMK2G, PPP1R13L, TRMT1, GLCCI1, ARID1B, MAPK14, REPS1, CANX, NFATC2IP, RBM14, DMD, SETD2, SRSF8, HNRNPUL2, RSRC1, INTS10, PPHLN1, BAIAP2, NECTIN1, SMARCA2, KPNA4, SERINC1, KRT7, CEP43, STAM, NUCLEOLIN, CDCA7, TBX3, HS1BP3, AKT1S1, PSD4, EIF4A3, ETV6, HEATR5B, MUS81, PKN3, HDGF, MPRIP, GPBP1L1, USP32, FUBP3, CDCA2, CENPC, CDC42EP4, FAM234A, CLDN6, SRSF7, SLC2A3, TNS4, IL1RAP, APC, TBC1D1, VCL, CDK11A, BAZ1A, CDYL, ARID3B, PLEKHA6, PSMD2, MAPK6, BLOC1S3, TOX4, FZD6, TRIP11, UHRF2, GIT2, SP110, CPSF1, HMG20A, ADNP, EEF1B2, MYL6, RPL34, ATXN1L, LENG8, CLDN7, PRPF38B, SKIC2, NUP35, PHRF1, DNMT1, MARCKSL1, MYC, CCDC186, NSD1, NELFA, RBM10, ESF1, MINK1, RPS28, SIRT6, TSC2, SGTA, BIVM-ERCC5, ALS2, RPS6, RALGAPA1, NAV1, SRFBP1, ATXN7, GOLGA2, CLTC, EIF2B5, SLTM, USP39, SENP3, EIF4B, GPATCH4, RAD23B, PDCD5, SF3B2, CCT4, MYO9A, HDAC4, EP300, MEPCE, NFX1, RNPC3, POLA2, SORBS1, AGFG1, RPUSD2, SELENON, SLC7A6OS, DCP1A, ZNF101, SMG9, PLPBP, DNAJC21, ZNF318, IWS1, SH2D3A, PPM1G, PLXNA2, MICAL1, HDLBP, TAOK3, UBR4, TRPM7, ZNF814, RPS8, NRK, SNX18, DHX16, MPZL1, FCHSD2, MPDZ, EVI5, RNPS1, SMARCA4, GORASP1, GTPBP1, SPECC1L, CSDE1, PPAN-P2RY11, ARHGAP11A, KRT8, SLC35C1, MRTFB, GAB2, RPS2, SLC2A1, DDX23, ZNF609, ZC3HC1, SEPTIN7, SMARCAD1, EPS8L1, SNW1, NAA10, DDX51, ARHGAP10, BAG3, RIF1, DAXX, USP16, ORC6, HAUS6, RPS6KA3, MED13, KIF3B, ASAP1, HIC2, PPFIBP1, POLR1G, TMEM87A, BET1L, NUDC, NACC1, CTNNA1, CCDC6, DIS3L2, GTF2IRD1, POLD3, MTRES1, RPL17-C18orf32, DTL, ZBTB34, APPL1, AKAP17A, CNOT3, ST13, JADE1, RPP25L, PSMA5, NOL8, GTF3C2, PARVA, AP3D1, UBR5, CCAR2, NME1-NME2, PRKD2, ZC3H4, RPL13, BBX, PRKCD, MOCS2, EEF1D, BAD, SMPD4, DHCR7, SASH1, TLE3, BRDT, ANKHD1, TSLIG2, WRNIP1, THRAP3, ARFGAP2, CRTC3, LMNB1, CIAPIN1, DPYSL2, SQSTM1, TRERF1, DDA1, TBC1D10A, CGN, OTUD5, STXBP5, TRIO, CCZ1B, CDC42BPA, MAST4, NIPBL, WDR75, CARHSP1, USP7, ZNF638, GATA2, EML4, KPNA3, GPALPP1, ABL2, NOLC1, MTFR1, PGK1, BLTP1, NACA, GRAMD1B, MICALL2, PPP6R3, IRF2BP1, PDCD4, SMC3, MYO1C, TMOD3, USF1, ANKRD54, TGS1, TCEAL4, SETDB1, TTC9, UPP1, CDK7, OSBPL8, ILKAP, SIPA1, HOOK3, PIP4P1, IQGAP2, SDE2, PKD2, PKP2, SURF6, SLK, ATF2, CD2BP2, RRM2, LMNB2, ZNF592, NASP, RBM34, PGRMC2, DST, EIF4EBP1, PDHA1, NMNAT1, VPS13D, HP1BP3, ANXA2, SEC16A, TLN1, PUM1, BCL9L, RRAS2, PAICS, SMN1, MAPK1, UBL7, RPS3, SLC4A7, SIN3B, UBAP2, SEC23IP, ACTN4, NPAT, MAP4K4, H2AX, RPP38, HDAC2, PTPN21, TP53BP2, ARAP1, PLCD3, HSH2D, PHLDA2, RBBP8NL, CLSPN, PRKAA2, ZBTB21, NEK1, FOXK2, ZFP36L1, SLC45A4, RNF20, PTPN2, YWHAZ, GTF3C1, GOLGA4, BAG4, ITGA6, COPB2, JPT1, PITPNM2, HMGN3, TOMM70, RASA1, LRCH1, SSB, DOCK5, SND1, UCK1, TFEB, NKAP, CC2D1B, CALD1, C2orf72, DFFA, SOS1, WAC, TRA2A, IRF2BP2, HIVEP1, GCFC2, KDM3A, GYS1, KCTD12, ZC3H11A, CBL, TADA3, ACSL3, COG4, MIEF1, WBP11, WDR3, EPHA2, PGM1, POLR1D, ERBB3, HMGN1, BAIAP2L1, SH3BP4, ATXN2, QSER1, PGRMC1, PCNT, OTUD4, EXOC2, H4C15, DENND5A, WBP1L, FOSL2, MAML1, SUN2, RAB11FIP5, SAFB2, ZNF106, RYR2, AHSG, USP8, FBXO42, SPATA18, DDX24, MCM4, PRKAR1B, CLK4, EPS15L1, PKN2, USP42, ACACA, TTN, BSG, ARFGEF2, EVA1B, DDX54, RPRD2, SLBP, FERMT2, CNNM4, TBC1D5, FOXK1, CHMP7, KLC1, GTF3C4, TACC3, LRBA, DOCK7, PIK3C2B, SCAF1, EMC4, PRAG1, TMPO, CFL1, TEAD3, PPP1CA, CHD2, FBRSL1, FYTTD1, YY1, ADAT3, SSR1, EHBP1L1, PPP1R35, STIP1, NUP98, LARP4B, RNF113A, CXorf49, EZH2, HERC1, SNRNP70, CDKL5, CPEB4, CCNH, C2CD2, CLN6, CAP1, MAGI3, EML3, CBX3, APTX, KMT2B, PALLD, ZNF532, GTF3C3, ARHGAP32, RAPH1, U2AF2, DSP, FGD6, LAD1, PARD6B, HARS2, PHF8, NAT10, TASOR, FNBP1L, EXOC1, FOXM1, DDX1, PJA1, ATN1, NES, USP28, UBA1, ANAPC4, SHROOM2, TBC1D24, KIAA0232, UBAC1, EIF4EBP2, SLC9A7, MAGEA4, EPN2, H4C4, TSSC4, ZNF800, ARFGAP1, PI4KB, PPP2R5E, CD2AP, ETV3, CDC42BPB, TPD52L1, NR2F6, EHD1, BPTF, NF1, RAPGEF1, CCDC85C, ZNF217, MAGI1, PEX14, NIBAN2, MSH6, FLNB, RNF2, SLC25A46, BZW1, DNAJB2, RPS10, ZNHIT6, EIF4G1, LCP1, EIF3H, PCIF1, REEP4, MID1, RBBP6, TPD52, OCIAD1, WWP2, AAAS, ZFR, FNBP4, PQBP1, CDC5L, SPRY4, FDX1, LRCH3, JPT2, RPL23A, HTATSF1, MCM10, HABP4, CDC37, STUB1, CGB5, NANS, MYH10, KIF23, RRP1B, CASKIN2, SCML2, SIK3, CDK16, RBM15B, DCAF8, FRYL, TAB3, TRIM25, FASN, DOCK9, YBX3, KIF21A, THNSL1, RPP30, ANKRD17, LRWD1, NCK2, SPEN, H1-4, FNDC3B, ERF, ELAVL1, POU2F1, KIAA0930, SYAP1, CNOT12, TAF12, TRIM33, CTPS2, RPS6KA1, TPD52L2, ARHGEF7, ARHGAP5, SF3A1, BABAM1, SPIRE2, ZC3H18, MBD1, FZR1, STARD13, RAP1GAP, SFSWAP, SPINDOC, HOMEZ, SUFU, ZRANB2, HYCC2, FXR1, FLNC, ZC3H13, PXN, BCLAF1, PRR12, FARP2, GOLPH3, STRN, SH2B2, TJAP1, TNFAIP8, FGFR4, SETX, CASC3, DNAJB6, TMEM245, SP100, UFL1, PDLIM2, TVP23C, PHF2, EIF4ENIF1, PRKAR1A, CPSF6, TIAM1, PRPF40B, KTN1, HSP90AB1, ARMC1, MAP3K2, PWP1, RALGAPB, DENND4C, CHAF1A, AKAP8L, GDI2, EXOC7, SPAG9, RIPOR1, VPS4A, MED14, NCK1, ZSCAN29, EPS8, CARMIL1, DDX20, RBM19, SRSF10, PPP6R2, FHDC1, CLIC4, LASP1, ZFHX3, BIN1, NDRG1, PNN, FILIP1L, NUP210, TBX2, SRRT, AAK1, BCORL1, RPS27, CDK17, FAF1, NUMB, MSX2, MCM2, ZC3H14, BUB1, KLC2, BAZ1B, ZDHHC14, NCAPG, POP1, THOC5, NOP2, SRSF5, WBP4, ZC3HAV1L, PPP1R7, SAP130, TRPV2, CDS1, TRIM28, UGP2, EEF2, H4C11, TRPV3, SEPTIN9, MCRS1, CIC, GNG12, APEH, DSN1, EIF3C, RBM8A, AKR1B1, AFDN, INTS3, CWC25, NUP160, YRDC, MGA, PFKL, MAP2K7, NAA11, VAPB, SMC5, RC3H1, GPAT3, HSP90B1, TENM3, USP14, CDC42EP3, CBLB, EEF2K, KIF1C, ACLY, NCBP3, ARHGEF2, PLCL2, TCF20, MORC3, MFAP1, PWWP2B, DCAF15, STK11IP, CHLSN, ARHGAP28, FBRS, MICALL1, CHMP2B, PPIA, IGF2R, MAP7, UBE2E2, XRCC6, MARVELD2, ANP32B, PRMT3, NEDD1, PARP1, GPS1, SORBS3, RBM23, MED26, CRYBG1, HDGFL2, LSM11, CHD8, CCNK, SLIRP, PPFIBP2, KDM1A, MKI67, HLA-C, ZC3HAV1, ACTB, KSR1, SLC4A2, RPL19, GDAP1, CARS1, BUB1B, BAP1, KALRN, MAP2K4, CCDC88C, EIF3B, AFAP1L1, ZDHHC5, TRIM56, DDX55, SPAG5, PPP1R12C, EIF3F, H4C3, AKAP12, ARHGEF16, MYO5A, ZZZ3, RANBP2, DNTTIP2, ZFAND3, RALY, AP2A1, RPL15, SHTN1, EYA3, BICD2, DIAPH3, API5, SCFD1, KHSRP, PTGES3, MYL12A, BRD7, DYNC1H1, RRP36, SUDS3, TMEM41B, ATRX, L3MBTL2, XPC, AMOT, H4C13, MAST2, SSH1, MED1, REXO1, SNRK, SDAD1, RNF169, CCDC120, EPB41L2, SYDE1, AFTPH, MLLT10, RPLP0, CALU, MON2, KNL1, IFIH1, JUP, OGA, SLC16A1, PCM1, UBN2, NSD3, EGLN1, OPTN, IRX2, PBDC1, PAPOLG, ARID4B, RASAL2, ZFYVE19, CAST, COG7, PHKB, SERBP1, USP36, NCOA3, RPL14, LYAR, PABIR1, YEATS2, WEE1, CDK5RAP2, CENPF, TPR, YWHAQ, AHNAK, SUPT6H, PPP1R3D, PPME1, RHPN2, ERICH1, INTS12, MYO5B, RTN3, FUBP1, TPI1, KRT19, CPSF7, RREB1, RHBDF1, PPP1R10, SAMD4B, WDR59, ARHGAP12, USP33, PACSIN2, UTP3, IKBKB, PROSER2, GIGYF1, NCOR1, MSTO1, PFKFB2, SCAF11, WNK2, TRA2B, USP6NL, PRPSAP2, MDC1, RNF8, FLNA, FAM169A, CALCOCO1, BAZ2A, CTDSPL2, KRI1, MXRA7, TRIP12, RPAP1, ALB, IBTK, CCNL1, RTKN, SLC7A2, CAD, CAAP1, CDC20, VIPAS39, SMC4, DDHD1, BCL7B, ARGLU1, BCL10, PDLIM1, BUD13, DNMT3B, GAPDH, ENO1, ARID3A, RBM25, NOL9, CHD1, ARHGEF11, BIN2, CBS, PSIP1, TMCC2, ZNF687, SUZ12, CEBPZ, OFD1, H1-2, LUC7L, FKBP4, MCMBP, RIC1, RRP8, MTFR1L, ARID5B, BOD1L1, ZNF639, PRTG, MELK, PABIR2, STIM2, STMN1, PRCC, NCOA7, PPP4R2, METTL3, NAP1L1, STX7, LYSMD2, NUFIP2, CAMSAP2, NECTIN2, SACK1B, VPS50, PGAM1, HECTD1, CTR9, PTS, USP10, TRAPPC12, FNDC3A, ANXA1, CTNND1, IRF2BPL, H1-3, NCAPD2, PARN, STAT1, TSC1, ELF1, CHRAC1, SUPT5H, RERE, ITGB4, CDC25B, SRSF11, ACTA2, PTMA, NSMCE4A, POGZ, SEC24D, SHCBP1, TEPSIN, RALBP1, TAF6, PPP1R2, GTF2F1, ELAC2, CRKL, TANC2, RAB11FIP1, PEG3, RHBDF2, RYBP, ARHGEF5, SRSF3, ANKZF1, DPY19L1, GPRC5A, LIMD1, LUZP1, TCF12, WDR55, MAGED2, KIF2C, SHROOM3, PTOV1, XPO4, SGPP1, PARP4, SALL4, VASP, TPM1, SEMA4C, CCNE1, MAPRE1, DUS3L, PRPF3, CTNNB1, RBM39, ATRIP, ARHGEF18, GIGYF2, DDX21, ADD1, GRAMD2A, BCAR3, DLG5, AMOTL1, RTN4, WDR26, PAK4, CPD, HSPB1, ARFGEF1, FRMD8, ABLIM1, ATG2B, MISP3, HSD17B1, ZSWIM8, NOM1, NRBP1, CCDC137, LEMD2, SLAIN2, S100A11, FRS2, MSL1, RNASEH1, EPS8L2, RABGAP1, SRSF2, FSAF1, TMX2, CREM, HSPA5, SF3B3, PHF6, IQSEC1, KLRG2, PRKAB1, RPRD1B, MYO18A, GCOM1, SPAG1, ATP10D, SVIL, KMT2D, RSF1, HSPA4, VCP, CERS5, H4C9, RETREG3, EMD, WDHD1, PTPN12, NOC2L, HECTD4, POLR3C, ATP11A, ARF3, LNX1, RBM5, SRSF1, PLEKHG3, ABI1, F11R, MAPRE2, VSIR, IGSF3, PTK2, CDCA3, SRSF12, NPM1, TRIM24, UHRF1, TCOF1, AHCTF1, PSMD1, CEP350, VCPIP1, NFRKB, ZNF296, ATP7B, LIMA1, LRP2, UTP14A, RPL12, HMGCS1, CETN2
